Gene lists read by software from the paper's tables and supplementary files (Rummagene). Names were converted to human gene symbols, whatever the organism studied; row order is not kept.

Genes (580): RCN1, NEMP2, C5, HMMR, SRC, MRPL18, GPRC5B, GADD45B, CIP2A, SURF2, SPINK1, TTC13, RPS6KA2, UBE2T, NTN1, ATP8B2, KIAA0040, COL4A1, POMP, KIF20B, AURKAIP1, VEGFA, SHMT2, CPNE7, ALOXE3, ST6GALNAC3, TSPAN8, NEU1, CFTR, MAP3K5, PADI1, HSPA8, CDC25B, JOSD2, LTBP1, IGFN1, POGLUT3, DAD1, BUB1, MCM2, PKD2, POLQ, CYP1A1, TPX2, GLRX, SNX3, LYZ, ATP8A1, TCTA, JMJD6, GPX3, SELENOK, CMPK2, DLGAP5, CAPN8, WARS1, XYLT1, CNTRL, PKMYT1, E2F2, PSMD6, TNS4, TTC1, LIN37, KCTD15, MSRB1, SIRT6, MCM4, TRIM16, LGALS3BP, ST6GALNAC1, MT2A, SLC7A5, ATOSA, PSMB6, GALC, KIF15, NEK2, TIMELESS, BTC, GPT2, ZNF239, SHCBP1, TCF19, HSPA1A, PTGR1, SPTB, RPS15, PELO, TACC3, C5orf34, ANKRD36C, ASF1B, UNC5CL, UBL5, SMC1A, FKBP4, CACNG8, KIF11, NSFL1C, SEMA3B, HSBP1, H2AC6, DUSP10, MOCOS, IL24, HLCS, DUSP6, SLPI, COX6B1, EPHB4, CLSPN, DNAJB1, LGR5, GPATCH3, SKA1, SOD1, IZUMO1, RBL1, ATP6V0D1, SRP14, PLCG2, LRP4, DUSP1, IFIT3, VPS11, CIT, OSGIN1, BRK1, PSMD13, CARD6, TEF, MGST1, PLK4, TONSL, SLC1A4, ESPL1, KIFC1, CENPU, DNAJB4, HMGB2, GEM, NCAPD2, GEN1, CKAP2L, HMOX1, SDC4, SYF2, PLK1, LYPD3, KIF18B, ATP6V1C1, CHAC1, NTSR1, ZNF367, CLTB, MASTL, FBXW10, SPRING1, TRABD2A, MOV10, CDCA8, CTSE, TLN2, ETV4, HSPA4L, KREMEN1, AP5Z1, CDC42EP1, PSMC1, FUT1, CDC25A, TRAPPC2B, MAB21L4, PAGE4, DDX39A, NUPR1, FRAS1, PABPC1L, TERT, PFDN5, PSMB4, ABCA12, HR, SLC43A1, CDCA7, ATG16L2, PSMC4, CCNA2, NR4A2, HGSNAT, PREP, PCYOX1L, COXFA4, NR3C2, LMNB1, MX2, NXT2, RMI2, UGGT2, PAQR8, APBB2, WDR62, KBTBD8, DBF4B, TGM2, PLEKHB2, MT1X, TPCN1, PSMD2, CENPF, NOSIP, TMEM126A, NDC80, CBX2, TNFRSF1B, IGSF9, PCK2, PLB1, GCLM, PRC1, MCM5, WDR76, CDCA5, RAD51, SRGAP2, ADGRG6, ATP6V1B2, FKBP9, UBB, ADM2, TRIM66, ADAM32, LARGE2, DDX60, H1-0, WASHC2C, HJURP, CDC45, KANK2, PYCR1, GTSE1, CDC7, MGAM2, KIF4A, CENPE, OASL, HSP90AA1, PSMC2, ASNS, CDK2, CEACAM1, UBE2C, PSMB5, RGS3, COPS9, ATP6V0A1, BRME1, SERPINB2, PODXL, TUBB2A, UBA52, PRR9, ZNF165, ST13, RASD1, SERTAD1, CDC20, KNTC1, DDX60L, MCM3, NCAPG2, PLEKHH2, STIP1, FRMD3, MKI67, INHBE, PDGFRA, UBE2L3, PSMA2, RAD51AP1, TRPV6, ATP5MJ, CLDN1, TOP2A, NCAPH, RIGI, MUC1, TOM1, SERPINE1, IFIT2, SH2B3, EPHA4, ZFAND2A, HSPG2, POLD1, EXO1, TUBE1, STIL, RPL36AL, GPX8, POLE, RNF114, MSH2, WEE1, PSAT1, TSPAN15, SCAND1, OAS2, LAMP3, BRIP1, C4BPB, SRD5A3, HSPH1, PRSS12, UNC93B1, CCDC14, IFIT1, OSER1, IER5, SLIRP, SPNS1, PPL, ST3GAL3, VPS50, IDH2, CEP85, ABCC3, UQCC5, AVPI1, BRCA2, IL33R, SLC6A9, NOP53, MAML2, ZNF292, RECQL4, LIG1, BUB1B, IGFBP2, NSD2, RAB13, SPSB1, H1-2, SASS6, CKS2, HELLS, EDAR, WDHD1, POLA1, SMCR8, C17orf67, KCNE3, FAM111B, MATN3, MCM10, GSTM4, FPR3, BCAR3, MAMDC4, ABCA1, TCOF1, CTH, CLN3, ABL2, NDUFB7, IFI44L, STAT1, CCDC9B, RRAGC, MAD2L1, KIF21B, FANCD2, INSIG1, TAF7, BACE2, DHRS2, IFI27, UHRF1, IQGAP3, MYBL2, AHSA1, RPS27L, ZNF771, SLC7A11, TNRC18, SLC29A2, H2BC21, CHDH, CELSR1, ASPM, CHAF1A, TRPV3, MRPL52, MFSD1, NUP107, CST4, PKD1, PROM2, CD99L2, HKDC1, IFI6, NGDN, PSPH, ZNF622, KIF23, NDUFB3, ZNF586, AGA, CCNB2, NCAPD3, CD68, DNA2, PLSCR1, GNPDA1, RIMKLB, ATP2A3, TMPRSS4, TMC4, RNF223, NOS3, ATAD2, LAMB1, SLC16A4, FANCG, MEGF6, MCM6, RPS6KA5, NUF2, ECE1, COA6, SAPCD2, PTPRU, DDIT4, CENPM, BAG3, DIAPH3, NEIL3, EXPH5, PEPD, AARS1, KLK6, BCAM, CHAF1B, BRF2, SOX21, WBP2, COL4A5, CADM4, CDK1, RPL35A, FMOD, CHORDC1, CLEC2D, HSPA1B, UFD1, TRAF5, SCN4A, HADH, EXOSC4, NHSL1, CCNB1, H2BC12, CCNF, KIF22, UBE2L6, RASIP1, KNL1, CDC6, APOL1, FTL, SRXN1, SDHAF2, TTK, ITGB4, CHI3L1, KIF2C, NUDC, POLA2, GNE, SLC27A2, ATP6V1F, UNG, SULT1C4, COL17A1, MYL6B, NASP, VTN, H2BC5, TCEAL9, RRM2, DNAJA1, AGRN, MYH4, PHLDB2, HSPB8, PBK, MMP1, GJB2, GPKOW, IFITM1, IFIH1, COL27A1, DUSP14, VANGL2, REG4, DDX11, E2F8, MMS22L, HSPB1, SMC2, FAM111A, KLHL21, SAMD9, TK1, COX7B, SLC2A10, SLC7A1, CEACAM5, PSMB7, XRCC2, FANCA, CDH17, BLM, KRT6A, DEDD2, CACNG6, TNFRSF10D, CDT1, DTD1, TXN, MELK, COL4A6, PLA2G2A, CLU, KCNK5, IL1RN, SCPEP1, PER3, E2F1, RBCK1, CARMIL1, AJUBA, PKDCC, AIG1, NCBP2AS2, IGFBP4, CST1, TICRR, DNAJB2, PLEKHG2, RRM1, COMMD9, RPS28, ALDH7A1, ETS2, BLVRB, ATP6V0E1, LYPD1, MYRF, CLMN, DNMT3B, DHRS9, SLFN5, TALDO1, TNFSF15, IFI44, ABHD4, PRODH, H3C4, CAPRIN2, CACYBP, IL6R, ZNF143, SLC46A1, F5, BARD1, AURKB, RENBP, ESCO2
Column: 41598_2019_41406_MOESM7_ESM.xlsx-Sheet1-test_id; 41598_2019_41406_MOESM7_ESM.xlsx-Sheet1-gene_id; 41598_2019_41406_MOESM7_ESM.xlsx-Sheet1-gene; 41598_2019_41406_MOESM7_ESM.xlsx-Sheet2-Genes
Caption: Supplementary Info

Genes (150): SPINK1, ZNF292, CHORDC1, PFDN5, TOM1, WBP2, RPL35A, MGST1, PSMD13, TALDO1, HSPH1, HSBP1, MFSD1, H1-2, ZNF622, ATP6V1F, PSMC1, CARD6, DUSP10, PELO, COX6B1, IER5, MYL6B, ZNF143, NR3C2, COX7B, UFD1, NR4A2, UBE2L3, GADD45B, H2AC6, CACYBP, LYPD3, VPS11, TUBB2A, FKBP4, H3C4, AVPI1, NDUFB7, SNX3, CLU, JOSD2, SDHAF2, UBB, INSIG1, ATP6V0E1, ABL2, CLTB, DNAJB4, ZNF165, RAB13, RNF114, GCLM, RASD1, TXN, HSPA1B, SERTAD1, BRF2, DNAJB1, H2BC21, AURKAIP1, MT2A, GNPDA1, PSMD2, EXOSC4, TNFRSF10D, LIN37, DNAJA1, IL33R, IL1RN, PLCG2, AHSA1, RPS27L, AP5Z1, NUDC, TRIM16, PSMA2, SLIRP, BRK1, ATP6V0D1, RENBP, DNAJB2, SCAND1, PSMB7, HSPA4L, SURF2, BLVRB, HSP90AA1, NEU1, DUSP14, SPSB1, PLEKHB2, NXT2, DAD1, KRT6A, DUSP1, GLRX, TTC1, RRAGC, TCEAL9, DEDD2, RPS15, SPNS1, ST13, NOP53, RPS28, CKS2, TCTA, IL6R, PSMB5, POMP, NDUFB3, H2BC12, HMOX1, PSMB4, DDX39A, ATP6V1C1, FTL, PSMC2, HSPA8, PSMB6, GPKOW, PSMC4, WASHC2C, COPS9, TAF7, H2BC5, COMMD9, PEPD, SERPINB2, UBL5, HSPB8, BAG3, NSFL1C, NOSIP, IL24, NOS3, CLN3, UBA52, STIP1, COXFA4, HSPA1A, SMCR8, BCAR3, SRP14, GEM, SIRT6, SOD1, HSPB1, PSMD6
Column: 41598_2019_41406_MOESM3_ESM.xlsx-Interaction_data-Name
Caption: Supplementary Info

Genes (26): HSPB8, TNFRSF10D, NR3C2, ZNF165, PSMD6, NSFL1C, STIP1, HMOX1, SOD1, PSMB6, PSMB7, PSMC4, HSP90AA1, PSMA2, PSMD2, HSPA8, BRF2, HSPA1A, UBA52, PSMB5, NOS3, PSMC1, PSMC2, DNAJA1, BCAR3, UBB
Column: 41598_2019_41406_MOESM3_ESM.xlsx-Pairs-Gene_1
Caption: Supplementary Info

Genes (37): PSMB7, SCAND1, DNAJB2, BCAR3, DNAJB1, ST13, FKBP4, UFD1, PSMD2, SRP14, NUDC, POMP, DUSP1, TTC1, AHSA1, HMOX1, PSMD13, PSMB5, TXN, HSPA1A, PSMB6, DNAJA1, PSMB4, HSP90AA1, HSPH1, BAG3, NR3C2, NOSIP, NOS3, HSPB1, HSBP1, PSMC2, HSPA8, BLVRB, TNFRSF10D, PSMC4, PSMD6
Column: 41598_2019_41406_MOESM3_ESM.xlsx-Pairs-Gene_2
Caption: Supplementary Info

Genes (1421): RNF20, CFL1, BDNF, HSPA14, DNAJA2, KDR, NEK1, TAB1, STX11, OTUD4, ZNF143, MED9, CRYAB, POLI, SMAD9, NQO1, ATOX1, PRPF8, LSM1, AFG3L2, NEDD9, PIK3C2A, RAC3, COPB2, ABL2, ATP7B, TCEAL9, TP63, PIK3R1, DNAAF5, TAF5, SELENOS, TNFRSF14, PPARA, NUDC, TAF8, PSMA7, NOS3, AURKA, UPF3A, MAP3K5, RNF113B, SAT1, PEPD, GNB1, KRT77, MMP25, ATF2, SAE1, VSIG8, MTREX, GANAB, CRYGC, RTCA, BMP1, DYNLL1, PSMC2, KRT33B, GTF3C3, VTN, EIF6, PRKAA2, HSP90AB1, SEPTIN3, TP73, ABCB5, SRPRB, ALB, PLEKHB2, CASP4, TADA3, UBE2N, MMP2, RIF1, TAGLN2, SFXN4, UBOX5, GAPDH, UIMC1, ESYT2, CUL9, VLDLR, H2BC12, SRP14, H4C3, UBQLN1, FANCD2, APAF1, WIPI2, HNRNPL, ERN1, DNAJB2, PSMA6, OSGEP, GNA15, AIRE, DAD1, PSMA2, ANP32A, RBX1, TEC, FNBP1, CLASP2, USP9Y, SMPD4, XPO6, RBM48, ERH, TEX11, AK5, MAP2K1, SF3A1, YWHAE, NR2C2, GCN1, BLNK, STK39, BTRC, CDK9, GGA3, MCL1, NPAS2, BAG4, TTC1, RABGEF1, PSMB8, PHYH, SEC61B, HSD17B12, ATP5F1D, DUSP1, MYD88, CALR, FANCI, SLC25A11, COL1A1, GTF2B, CLK2, ZNF446, MAPK8, UBA52, KAT7, RIPK2, TAP2, DZIP3, AJUBA, FANCA, USF2, TKT, PLCG1, GNPDA1, GTF2F1, RHOA, SF3B1, MAP2K7, PAFAH1B1, IGSF21, VHL, ZNF24, SDHAF2, TCTA, NOSIP, NOS1, UBE2E3, JAK1, ZSCAN21, CNOT8, DAP3, ASF1A, SLIRP, GALNS, NDUFS8, KCNA10, USP45, ZBED1, OBI1, FOS, UVRAG, NELFB, CHORDC1, TUBA1B, INSIG1, FAM162A, GCLM, KRT18, SH3GLB2, TFDP2, MAP3K7, MED10, KIF5B, EXOSC10, SNRK, H1-2, FDX1, KDELR1, BMPR1B, WDR1, GMIP, ACTB, IARS1, WDR20, ALDOB, EXOSC9, SQSTM1, CACYBP, MID1, DHX9, KLHL42, RORB, TAF15, RHOB, EPRS1, RRAGC, HIRA, COX6B1, SSR4, ATAD3A, CHM, PSPH, NOD1, UBXN10, SERBP1, TGFBR2, VARS1, TOP1, PON1, JUN, SPNS1, RNF114, TP53, ACY1, PRKAG2, FBP1, MDM2, SKP1, USP1, CUL1, CDC5L, STAT3, DNAJC7, GADD45A, ACLY, GH1, NUAK2, TCP1, DNAJA3, COL7A1, F10, RNF144A, HNRNPD, RUVBL1, EIF2AK2, PTTG1, PAK2, TGM1, RAB5IF, IL6, ECPAS, RAP1A, ATP5F1C, TUBA3E, IRF3, SET, CFTR, ZFAND5, ELF5, MAGED1, C8B, LAMTOR2, EIF3A, ATF7IP, ZKSCAN8, HNRNPM, BCAR3, DSP, MAPKAPK5, EEF1A1, LAMTOR1, LYPD3, LRRC59, BAG6, NXT2, JAK2, PSMB6, LIME1, IRAK4, DDOST, ELOC, HACD3, PSMD4, HSPH1, TAF10, HSPBP1, PARP3, NR3C2, NDRG1, GAB1, GABARAP, COP1, PLAUR, TSC22D1, DAPP1, PACSIN3, TRADD, PSMD5, CRNKL1, GTF2H1, TXNIP, PQBP1, MGST1, ELP1, TM4SF1, B2M, PRKN, ELOA2, SCAP, CLEC4G, ARL15, PSMD7, WRAP73, USP46, MPG, PSMB5, GSPT1, ZNF41, NFKB2, HACL2, DPP3, GCH1, HSPD1, PPP1CA, C9, F2, AKT1, BCAR1, RPS27L, BCR, CLK1, MAP3K4, YAP1, MFSD1, CHD8, PAX8, MTHFD2, CCDC90B, S100B, CHTF18, RICTOR, CXCR2, CSNK2A1, XRCC6, CCDC50, MDFI, GADD45G, ASGR1, SPINK7, KRT7, MYO1D, TAF12, PFDN6, FTH1, RNF144B, SKIC2, PIM1, TRIM23, FTL, EWSR1, DNMBP, ATP6V1F, EXOSC3, USP11, LIN52, SOD2, CD19, RPL19, SMAD1, FKBP4, DMWD, USP49, ATP7A, NDUFA2, CTPS1, ANP32E, PLCG2, IFT54, PMS1, RAP2A, TAB2, UQCRC1, TCERG1, ARIH1, PSMB4, PPA1, NFKBIB, PAFAH1B3, LYAR, EIF2AK1, NPLOC4, TMEM33, CYFIP2, PRKCD, RABAC1, APP, CLK4, MAP3K3, DGKE, UBE2D1, ATXN7, SPART, SURF4, BRK1, PFAS, TGM2, UFD1, PROX1, FANCC, APOH, CEP126, ABCD3, RARB, PIAS1, MTFP1, KRTAP4-12, CDC37L1, PPP5C, CYCS, MYOD1, MAPK1, DSG1, CALM1, PLAU, AGTR1, LIN54, SCAND1, MOB4, ACTG1, IL20RA, PPP1R15A, CTSA, TCHP, LOXHD1, LCK, AHCY, MAP3K1, LCP2, DUSP10, SNX3, HUS1, CLTB, HSPA1A, PDAP1, KRT78, MYH10, TFDP1, NDC80, EDNRB, ZNF165, PSTPIP1, UBXN1, FKBP1A, XPO1, CDC25A, DISC1, ITK, COPS9, GADD45GIP1, SAP30, AHSA1, GADD45B, B4GALT3, EPHB2, HLA-C, NDUFB3, TRIAP1, NDUFAF3, CAND1, PSMD11, SAP18, ATXN1, SUMO4, SH3GL3, GNAI1, BIRC2, SNCA, PPP3CA, MMS19, DTX3, FKBP6, ZBTB16, NEDD4, PRKAA1, SERPINB9, A2M, VPS11, TAF9, YWHAZ, PPP1R12B, TCEAL5, DXO, IPO4, GLRX, TMPRSS15, TSEN15, STX8, STXBP1, CCDC85B, TBK1, ZNF202, MME, LAMA4, CYC1, SCHIP1, SETDB1, ZNF385A, PHLDA3, XRCC5, RPL22, HADHA, PIK3CA, BLK, LRPPRC, UBE2D2, NPEPPS, HSBP1, MYBL1, UBL4A, BAZ1B, IRS4, AMFR, TXN, GLB1, PPIL2, OTUD5, SMYD3, SCNN1A, H4C1, EMG1, KNG1, PSMA4, ELF3, TFAP2B, NPM1, CUL4A, VAV1, PAICS, HSPE1, GFER, MYO6, RHPN2, USP5, PIAS4, GSTK1, H2BC5, MYO1B, LIPE, H2AX, RANBP1, ELF4, UNC119, MYL12A, PSMB1, PMS2, TOLLIP, CMYA5, FNIP1, CLN3, ENTR1, PTPN11, PPID, MST1R, YWHAB, TELO2, HSPA4L, PCBD1, RPS9, PDE6D, PSMD10, NFKBIE, PPARD, VDAC1, DNAJB6, FUS, STX1A, TRIM16, COPS5, PRR5, RPL3, ARRB1, PACSIN2, ATG5, DVL2, S100A12, MYOC, NEFM, GUCY1A2, RPS15, GTF2I, TSN, BRSK1, RAE1, EXOSC8, MAGEA6, TAF11, FLT3, SVIL, WBP2, MS4A2, RASA1, ORC1, PHLDA1, NUP93, CAB39, GPX1, TANK, LAT2, AGO4, IL1R1, LIN37, RNF216, EEF1G, CAT, SH3BP2, HSPA8, S100P, COMMD9, NCKAP1, SHBG, PSMD3, CDC6, ITCH, PGAM5, KRT8, HCK, OPRM1, HDAC10, VPS18, XPO7, RAB10, IL1R2, MET, LAT, UNC45A, STX7, TBL1XR1, CDH1, STARD13, TNF, CHP1, TERT, NOS1AP, CD28, C7orf25, MAGI1, CHD3, PRPF40A, IRF4, SHMT2, GCOM1, PAAF1, FLT1, SUMO3, NME2, DDA1, MCM7, RXRA, TMED10, RBBP4, UCHL3, PHC1, ATP6V0D1, PIN1, SIRT6, TNIK, EXOSC4, TNFRSF10D, TOM1, CDKN1A, CASP8, CITED1, HDAC3, PTN, LARS1, HSPB8, HSP90AA1, IKBKG, IL6R, GUCY1B1, TMPO, KHDRBS1, TOMM70, SDC3, BRF2, EEA1, ZNF250, PSMD1, RPS27A, LXN, PRKCA, NCK1, CBLB, S100A6, FES, MICOS13, HIRIP3, SMURF1, ZNG1A, PSMB9, PRPF4, VCP, DNAJB1, NR3C1, BAG3, SURF2, TARDBP, TNPO1, MOS, UBC, PABPN1, CASP10, SVIP, HMOX1, ENTREP1, PSMB10, ITSN1, NRAS, TSC22D4, ABL1, HTR1E, CCDC59, SMAD4, PFDN5, KARS1, NFIC, APEX1, RNF7, SMURF2, DYRK2, TYSND1, VCPIP1, GAK, BRCA2, IL1RN, EIF4E2, POLR2A, RIPK1, SKIL, HIPK2, BLVRB, AKT2, BMAL1, USP25, EXOSC7, EPS15, EXOSC2, ERAP1, TNFRSF10B, IL6ST, ATG2A, HSPB2, PDLIM7, TRAPPC2, CFLAR, SFPQ, S100A1, BRMS1, MAPKAPK3, BTK, GRIN2D, MYL6B, VPS33A, ATP2A3, TIRAP, RBCK1, PSME1, KRT82, SBDS, RB1, AHCYL1, UBASH3B, CD58, HOXB2, TNPO3, TMBIM4, TIMM50, PRKD1, SHC1, H4C12, FSHR, CCNB1, H2AC6, PTMA, PLK1, SLC25A22, BRD7, UBE3A, YWHAQ, NOA1, MYC, SIGMAR1, SARNP, BABAM1, SUMO1, SNCAIP, PGK1, FCER1G, HEATR1, EIF1B, NASP, WASHC2C, UBA5, VDAC2, RASD1, TRIM24, ATP6V0E1, POLR3D, HSPA1B, BDKRB2, COPS6, MZF1, ATXN7L3, SOX9, CBL, NOC2L, KRT85, ZHX1, CCT3, PLSCR1, ERBB2, PSMD14, BIRC5, RNF125, H4C15, AR, CLU, USP7, ADAMTS4, AIP, VAPB, ADRM1, GNAQ, SMAD3, TRAF7, MSR1, SMCR8, SNAPC4, PABPC1, APOA1, TOMM34, CIAO1, RELB, PHB1, GTF2IRD1, TAF2, MAPT, TNFRSF10A, FAF2, PSMD8, MAP3K12, COX7B, RPA2, HLA-A, SDHB, FYN, LAPTM5, TIMM23, CUL5, UBE2D3, UBE2W, KRT17, ZSCAN32, UBE2K, LSM2, NOP53, TPM3, ELN, OTUD7B, MAGEB2, H4C11, ZRANB1, HLA-B, NME1-NME2, SKP2, TSSK6, IMPDH2, CERS2, SUPT16H, AVPI1, PELO, ZNF263, ANK2, AGO3, DUSP14, CREBBP, CNTF, SERPINB2, MT2A, HNRNPA2B1, H4C4, PARK7, PTEN, CDKN1C, AP5Z1, EZH2, ZSCAN20, NUP205, STIP1, UBA1, CCNB1IP1, LRP2, SPSB1, KRT34, CDK4, RAB13, PON2, ALYREF, BRAF, SEPHS1, GNAI2, RPL23A, PPARG, FST, PRKAB1, ANXA2, ATP6V1C1, PSMD6, RALBP1, H4C6, AIFM1, RNF19B, TUBA4A, EPB41, DNAJC3, H4C16, TAF1, TRAF2, FTSJ1, IER5, CD3D, RPAP1, RB1CC1, UBE2E2, SMAP1, IRAK1, SREBF2, SETD7, GEM, STX6, CKS1B, GLMN, RPL31, GZMA, PEX5, NIPSNAP2, LALBA, GPR37, DEDD, STAMBP, HLTF, ATXN3, TALDO1, CAV1, NFKB1, SERP1, USP14, UBE2U, SYK, GPN1, TRIP6, CHEK1, EIF2AK3, ETS1, MTPN, KRT31, NEDD4L, MAPK12, PABPC4, AHCYL2, MT-CO2, DLD, MAP3K8, RIPK3, NXF3, DDX39A, TMEM147, DLGAP4, PINX1, RAD23A, LRIF1, CDX2, POU2F1, HIP1R, KPNA1, HSPA4, ELOB, LTC4S, SOD1, NTRK2, RNF11, PPP2R2B, SMAD2, RRAGA, SIN3A, PRNP, MAPK13, GABARAPL2, LYN, RRAGB, IL33R, NDUFS5, DNAJB11, RNF43, JOSD2, YBEY, GAB2, LEP, TGFBR1, NELFCD, IKBKB, AGR3, CD101, PIP, H4C5, UBE2O, BAG1, CLTC, RNF19A, TBL1X, RXRB, STUB1, POLR2M, CKS2, USP13, VPS16, TRAF6, OLFM2, RIC8A, USP38, FCHSD1, SF3B3, H2BC21, RAF1, LRRC8D, TAF6, PTPRS, ASF1B, CRYAA, NR4A2, NRSN1, GRB2, PFKP, CDKN2A, STK3, XPO5, TRIP13, TUSC2, SART1, SORBS2, NBR1, PSMB3, DLST, PPP2CB, SLC34A1, STK11, CISD1, DAZAP2, TUBA1A, TRAF1, TAF7, PLXNB1, H4C2, TSG101, PCBP1, UBE2L3, NOL8, AKR1A1, SP1, DDX39B, RNF168, ADD1, UPF1, RUNX1T1, SMARCA2, UBE2E1, WWOX, YJU2B, HSPB7, MAP2K6, UBB, NTRK1, VPS45, MKRN3, MAPK9, MPHOSPH6, TNFSF10, CD40, RGS2, TBP, TMED1, REL, CKAP4, PSMB7, H3C4, CDKN1B, CPSF1, TGFB1I1, TERF2IP, PTP4A3, HAP1, ZFYVE16, PRKCI, DPM1, PACSIN1, UBLCP1, UBE3C, TSNAX, POP7, MAPK11, SSR3, ZW10, GGA1, FBXW11, ST13, FZR1, OPA1, SIAH2, KRT15, MAP3K14, NDUFB7, IMMT, CLTA, NEU1, NR4A1, MAPK10, SGK1, FBL, KHSRP, WWP2, TARS1, TK1, CCS, ACTA1, RIOK3, EIF4G1, PRKDC, XPO4, ACTC1, CDC34, ESR1, CCNA1, DAPK1, ARL4D, POMP, TRIM39, AHR, PDCD6IP, IFT38, MYB, HSPB3, EXOSC1, RARA, SIAH1, RPS28, AURKAIP1, BCL2, C7, SH3BP4, RENBP, SLX4, TXNL1, SUGP2, TJP1, CCND2, LSM8, RPS29, LEPR, H4C13, ARRB2, PTGES3, CDK1, SSR1, NINL, SLC3A2, SLC5A1, HSPB6, GOT2, RELA, TNFRSF1A, CFAP52, ACVR1, DNAAF4, RAN, PCID2, USP10, ZNF622, CXCR4, UBE2D4, AMOT, PSMA5, COXFA4, POR, PSMD12, PDPK1, GPKOW, CCL14, DNAJB4, XIAP, RAD23B, FBXO11, CARD8, LIN9, CARD6, SLX1B, MPZL1, NEK6, SRC, CCDC47, HSPB1, CEP250, RTN3, FAF1, ATG4C, ILK, CPT1A, MTHFD1L, APOB, WASHC3, BRCA1, MCC, MON1B, UBE2H, MED31, CTNNB1, ATP6V1E1, SIVA1, PLS3, H4C8, DARS1, ZNF292, UPF2, COX15, IL33, ZCCHC17, EEF1D, VAV2, YWHAH, H4C14, CRY2, E2F4, RPLP1, CRK, SIM1, PSMD13, WWP1, UCHL5, CSDE1, ARIH2, PSMC5, CHGB, TCEAL1, PCNA, DDX56, RPS3A, HGS, ARF6, MAPK14, CTRC, MYBL2, MED19, EOLA1, SRP9, TUBB2A, SLC25A10, FKBP5, SERTAD1, EIPR1, TXNDC12, SLC25A12, DIS3, IL24, AUP1, HRAS, HERC3, PSMC6, NCF4, USP19, CRYBB2, FAHD1, SMC2, MIF, HIF1A, COPG1, STMN1, TAP1, AGO2, NFKBIA, PRKAG1, CNBP, ATG101, YWHAG, UCHL1, RBL2, CDC37, PSMD2, PTPN2, GNA12, HSF1, FAM32A, RIN1, PTPN1, TNFRSF1B, TRIM37, PDHB, SH3KBP1, MAPKAPK2, UEVLD, NXF2, SLC2A4, RCC1, MTHFD1, HCFC1, PSMA1, CACNA1E, KRT6A, BCL2L1, ARMC6, UPF3B, H4C9, CDT1, PPP2R1A, ZKSCAN7, MAPK3, FOXO3, DYNLRB1, NOSTRIN, PSMA3, FAM124A, WASF1, RPS6KA1, STX5, HMGCR, CALM3, XPOT, BAG2, MCF2, PSMC4, EXOSC6, VIM, MYL11, GEMIN4, PSMC1, TIMP2, RPL35A, NPAT, DAXX, NXF1, PPP2R5A, REN, UBL5, UBASH3A, CBLC, LMNB1, ARL1, NSFL1C, ACTR2, HDAC6, NAP1L4, CALM2, EPOR, GNAS, EGFR, IKBKE, IGDCC3, PARP11, NMT1, HECW1, FAM107A, SEC61A2, TTC27, TFE3, DDX20, LAMTOR3, RPN2, DEDD2, SLX1A, CSNK2A2, SPINK1, STK4, UBXN8, MED29, HSD17B11, TAF4, CRB1, PSMC3, SNCB, PLEKHO1, PSMB2, PIAS3, IQGAP1, USP20, MARK3, VPS28, WASL, HYOU1, VAPA, TRIM28, CTSL, GRIN1, TUBA3C, UBXN7, ATG7, MELK, PDS5A, VRK1, HIP1, LRP8, CHUK, ARNT, ABI1, DNAJA1, DOK2, SGTA
Column: 41598_2019_41406_MOESM2_ESM.xlsx-Interaction_data-Name
Caption: Supplementary Info

Genes (1007): UBL5, SQSTM1, GGA1, POLR2A, BRF2, MYL12A, CASP10, SHMT2, SGTA, IL1RN, SMAD3, MAP3K8, NFKBIE, UBXN1, ANK2, SMAD1, MOB4, DUSP1, EGFR, RGS2, LAT, POU2F1, ELOA2, NASP, ACTG1, GADD45G, TNIK, CARD6, STXBP1, PTN, UCHL5, BIRC2, CFLAR, YWHAZ, TRIM28, MAPT, MAP3K7, TIMM50, ABI1, AJUBA, TMBIM4, NSFL1C, BTK, RPS27L, TAF10, SUMO4, TIMP2, PDPK1, NDUFB7, USP20, LSM1, CCDC85B, PSMB7, SMAD4, CSNK2A1, TRIM16, CAV1, EXOSC7, AGO3, LCP2, USP46, PSMC1, PIK3CA, SHBG, PPP1R15A, RAP1A, TOP1, ATG5, SOD2, FTL, PDE6D, WASL, NDRG1, NFKB2, PRR5, AIRE, CSNK2A2, TNFRSF14, MYBL2, TBL1X, LRIF1, NINL, IKBKE, SGK1, KRT15, NEU1, MIF, SNX3, CLN3, PPP2R2B, ATF7IP, MYL6B, USP5, MT2A, PRNP, PCNA, FNBP1, WWP1, VIM, H4C2, CCNB1, ORC1, AIFM1, NEDD4L, AMFR, ATP6V1E1, S100A6, RNF216, VPS18, SLIRP, MAGEA6, ACTA1, DNAJB11, HSPA4, VPS11, ELOC, PABPC4, SERTAD1, BRK1, NOC2L, MPHOSPH6, RAD23A, CPSF1, KRT7, GPKOW, S100A1, BCR, ACTB, MCL1, UBE2E3, SRPRB, RAB5IF, PSMA2, PSMA6, SFXN4, ASF1B, CLEC4G, PARP11, IER5, RICTOR, INSIG1, PSMA3, SMAD2, CUL5, H4C4, GNAS, UBE2N, MPG, IFT54, SETDB1, CDKN1C, HSP90AB1, NUP205, POMP, RELA, CBLC, SPNS1, VCPIP1, AKT2, H4C5, MYH10, NFKB1, H2AC6, PRKN, ACTR2, TRAPPC2, UBE2D4, EIF6, CYFIP2, H4C9, SAP30, FES, STK11, CD101, COXFA4, PSMC3, RAC3, GRB2, TMPO, HNRNPM, RABGEF1, HRAS, NXF1, PRPF40A, DUSP14, FOXO3, TCP1, ERN1, BLK, PRKCA, H4C15, KPNA1, PIK3C2A, CCNB1IP1, KLHL42, CHORDC1, DSP, AGO4, FAF2, DNAJC7, CCT3, CRNKL1, PSPH, BCAR1, DNMBP, CDK1, WASF1, MDFI, MTHFD1, XIAP, HSP90AA1, TCERG1, NME2, SMURF1, TTC1, NCKAP1, TFDP1, TUBA1B, TAP2, H4C12, NME1-NME2, SERBP1, MCC, BCAR3, SLX1B, TOLLIP, RAN, SIAH2, UNC45A, MME, IKBKG, PHLDA1, TP73, ERH, HSPH1, PSMD7, H3C4, RHOA, EPS15, H4C3, PLEKHO1, RNF7, EXOSC4, PRKCD, RAB13, SAP18, IRF4, EDNRB, AKT1, BAZ1B, ATP6V1C1, TFDP2, CDK9, PTTG1, DDX20, XPO7, TUBB2A, EXOSC9, TP63, F10, ATXN1, BAG1, DDX56, PSTPIP1, STX5, ITCH, UBA52, COX6B1, PGAM5, PRKAB1, VHL, NUP93, HSF1, CHD3, PAAF1, UBL4A, DLGAP4, TNFRSF10B, ATP6V0D1, CNBP, CXCR4, DNAJB4, TANK, IL6R, GRIN1, ANP32A, PEPD, KNG1, SIN3A, ETS1, GTF2I, COL1A1, IMPDH2, DYNLL1, TAF7, TAF15, PSMC2, PSMA7, SARNP, SLC3A2, CDKN1A, GTF3C3, COPS5, HCK, CHTF18, KRT18, COP1, HSPB3, VPS33A, DLST, CD3D, MED10, SNCA, MAP3K5, UCHL1, ALB, USP10, APAF1, HLA-A, CTNNB1, JOSD2, TNFRSF1A, CAND1, H4C14, RBL2, RBM48, HLA-B, PIM1, MAPK9, MAP3K12, GABARAPL2, PON2, LMNB1, LCK, MAP2K1, BRCA2, TUBA1A, DISC1, ILK, H1-2, ATP6V1F, MAGEB2, PPARG, CIAO1, NFIC, PRKCI, STIP1, GNA12, PPID, UBE2D3, COL7A1, PSMD2, HMOX1, CLU, TP53, NELFCD, ARIH1, MGST1, HSPE1, PPP2R1A, SPART, PSMB1, REL, PEX5, CREBBP, LYN, E2F4, PHYH, PSMD5, GCN1, DEDD, TRAF6, TNFRSF1B, SF3B1, MMP2, DNAJB6, PSMB6, AVPI1, MMS19, PIAS4, PFDN5, CD40, SKIL, DXO, RNF114, SLX1A, UBE2U, SMAD9, KHDRBS1, RPS3A, IL1R1, PACSIN3, USP14, MED29, SNAPC4, RENBP, TNFRSF10D, KDR, EEF1D, DAZAP2, SVIP, BRMS1, DAPK1, HDAC3, PELO, RAD23B, STARD13, XRCC6, CLTC, LEPR, FKBP1A, PTGES3, BRD7, DNAJB2, ADRM1, YWHAE, TRIP6, TRIM24, SF3B3, ERBB2, SCAP, TCTA, NR2C2, NPAS2, STMN1, ZSCAN32, MAGI1, XPO1, ATF2, TAF12, MYO6, OBI1, USP45, SCHIP1, PSMC6, H4C8, AGTR1, DNAAF5, UBE2H, FBL, PSMB8, SRC, TRIM37, TBP, PABPC1, MST1R, SP1, SDHAF2, TRIM23, TNPO1, AMOT, EXOSC6, APEX1, CRK, TNF, HSPB2, CACYBP, PSMD6, NFKBIB, ACVR1, UBB, ZBTB16, DAP3, UQCRC1, NDC80, HIP1R, DZIP3, GAB2, TSNAX, DLD, ALYREF, CALM1, PSMC4, GAB1, FBXO11, DOK2, TAF6, RIPK3, SLX4, MED31, TXN, HLA-C, AR, CUL1, USP11, SVIL, NEK1, SURF2, APP, BAG2, ATP7B, TUBA4A, NPEPPS, CHUK, UBE2W, CFL1, NTRK1, CDT1, TNFRSF10A, AHSA1, SPINK1, BMAL1, EIF3A, GLB1, RPN2, TGFB1I1, CITED1, MYO1B, MON1B, LIN37, CRYBB2, HSPA1A, PSMC5, APOA1, PPP1CA, HSPA1B, BCL2, TAP1, STAMBP, HSPA4L, CEP126, CASP4, YWHAH, BAG3, EEA1, CRYGC, IL33R, NDUFA2, UBE2E2, NOSIP, ASF1A, ZNF165, VCP, FANCC, PLCG2, GNAI2, MYD88, PPARD, PSMB4, NR4A1, PSMA1, SERP1, RRAGC, GUCY1B1, MAPKAPK5, MYO1D, WASHC2C, TAB1, SH3GL3, MCM7, NTRK2, SUMO1, EPB41, PIAS3, EEF1A1, BCL2L1, ELOB, H4C1, NOP53, TOM1, KHSRP, TAF9, TALDO1, HIRA, HNRNPL, MFSD1, MAPK12, HAP1, SAT1, GADD45B, ATP7A, SH3BP4, CDK4, NOS1AP, PACSIN1, TAF11, YWHAQ, SHC1, GTF2B, ANXA2, KIF5B, USP13, FOS, PTPN11, MAPKAPK2, PHB1, PDCD6IP, ACLY, ATXN7L3, PLAU, RPS28, PCBD1, CDKN2A, SIAH1, HIF1A, HNRNPD, FYN, NOS3, DDX39B, CCDC50, PRKDC, UVRAG, GH1, IL24, CHM, PLEKHB2, IL6ST, GCLM, EXOSC10, LIN54, PRPF4, NPLOC4, MAP3K14, POLI, STX1A, PPARA, UBOX5, UBC, IGSF21, FZR1, CCDC90B, HYOU1, RELB, FNIP1, KRT8, MAGED1, DTX3, PPP2R5A, ZHX1, JAK2, CALR, STK4, ATP6V0E1, MYB, HSBP1, TAF5, SCAND1, CLTB, H2BC21, DVL2, DDX39A, NDUFB3, DUSP10, BABAM1, FAF1, GRIN2D, PFDN6, LYAR, ZNF292, RANBP1, TSG101, UBA5, MAPK13, TSC22D4, WIPI2, C7orf25, TOMM34, EXOSC8, PINX1, CKS2, LRP8, BTRC, RUVBL1, ARRB2, MED19, COPB2, COPS9, GPN1, PPP2CB, RAF1, NFKBIA, NEDD4, RNF11, TGFBR2, NOS1, GNAI1, CASP8, TARS1, PSMD14, GNB1, PTEN, EIF1B, HMGCR, ST13, IPO4, EPRS1, NXT2, RPL3, RPAP1, PRKD1, RIPK2, KRTAP4-12, PTMA, MDM2, CALM2, CBLB, USF2, ABL2, VDAC1, HCFC1, ATG101, TRAF1, ZFAND5, MAP3K3, NR3C1, NIPSNAP2, SMARCA2, A2M, ZRANB1, EPHB2, ESR1, DHX9, TXNDC12, PRKAG2, FKBP4, H4C11, RIF1, UBE2K, MAP3K4, WDR1, OTUD5, RPA2, TSC22D1, TAF4, STX7, MAPK10, COPG1, XRCC5, ATG4C, TRADD, RHPN2, SMURF2, MYOD1, HLTF, RBCK1, SIVA1, TAB2, UBE2D1, NR4A2, RASA1, ZNF446, PIK3R1, UPF3B, TGFBR1, HSPD1, MAP3K1, MTREX, TAF8, TCEAL9, CUL4A, ELF3, MAPK3, EWSR1, ABL1, HIP1, GEM, S100B, PARP3, PCBP1, TJP1, SFPQ, TAF1, PRKAA2, RPL23A, LRRC59, PRKAA1, PLK1, VAPB, RPS15, FANCA, CDH1, SMCR8, RARA, HSPB1, EIF4E2, HSPA8, MAPK14, GNPDA1, NEK6, EIF4G1, SURF4, LALBA, BMP1, RIPK1, PRKAG1, TBK1, STUB1, SSR4, CTSL, LSM8, AIP, RRAGA, PSMD8, RNF19A, PMS2, KRT6A, UPF2, SUMO3, LYPD3, SPSB1, JAK1, EEF1G, ASGR1, UBQLN1, RPL31, CALM3, NCK1, RXRB, HDAC6, TCEAL1, PAICS, AP5Z1, GAPDH, ABCB5, ARIH2, LRP2, TFE3, PIN1, SCNN1A, CDC25A, VAV1, MAPK8, VAV2, LXN, EPOR, KRT82, USP19, H2BC5, SERPINB9, RAE1, CCNA1, JUN, COPS6, CDKN1B, PSMD4, LAMTOR3, HUS1, PFAS, UFD1, HSD17B11, ARRB1, RNF20, GOT2, MED9, IRAK1, PSMD10, CBL, CYCS, SH3BP2, SLC2A4, CD28, PFKP, BAG6, UBE2E1, DDA1, PSMB3, PSMB9, GSTK1, GEMIN4, SKP1, CDC6, PTP4A3, HGS, UBE2L3, BRCA1, RBX1, NR3C2, ARL15, SIRT6, RB1, USP49, ARL1, DNAJB1, FAM107A, BMPR1B, HERC3, GNAQ, CHGB, NRAS, TRAF2, EMG1, EXOSC1, PLCG1, SYK, GGA3, DNAJA1, GABARAP, PSMD13, OTUD4, DMWD, UBE2D2, NPM1, UPF1, COX7B, PACSIN2, CRYAB, MYOC, ARNT, ATP5F1C, CYC1, FANCD2, SH3KBP1, F2, LAMTOR2, BRAF, H4C6, KAT7, HIRIP3, FTSJ1, LIN9, FTH1, RB1CC1, DAXX, MET, USP25, IMMT, PAK2, RPL35A, WRAP73, NELFB, EXOSC2, AURKAIP1, ITK, SMC2, PPP3CA, PSMB5, CDC37, PIP, FSHR, ATXN7, RRAGB, RNF168, UNC119, HSPB8, SERPINB2, GANAB, ARF6, SH3GLB2, KARS1, PAFAH1B3, H4C13, MAP2K7, GNA15, STX6, WWP2, TEX11, STAT3, SET, VTN, RUNX1T1, DNAJC3, CDC5L, PTPRS, PSMA4, USP7, SOD1, GTF2F1, ZNF24, RXRA, UBLCP1, PSMD12, PPP5C, AURKA, ZNF622, PLSCR1, APOB, GLRX, EIF2AK2, DDOST, NOA1, USP1, DEDD2, LAMA4, TSN, PHLDA3, DAD1, VRK1, ZNF143, RASD1, IKBKB, YWHAG, YWHAB, PTPN1, IARS1, ELP1, MYC, EZH2, COMMD9, CHEK1, H2AX, H4C16, WBP2, ITSN1, LRPPRC, H2BC12, SRP14, GADD45A, MAPK1, SKP2, NUDC, SELENOS, CXCR2, CFTR, PRPF8, RBBP4, PMS1, VAPA
Column: 41598_2019_41406_MOESM2_ESM.xlsx-Pairs-Gene_1
Caption: Supplementary Info

Paper: PMC6425008 (part 1 of 2)
